Gene lists read by software from the paper's tables and supplementary files (Rummagene). Names were converted to human gene symbols, whatever the organism studied; row order is not kept.

Genes (693): ABCD3 ABCF1 ABCF2 ABCF3 ABR ACACB ACIN1 ADAR ADNP ADSL AFDN AGTPBP1 AHNAK AHNAK2 AKAP12 AKAP9 ALDH18A1 ALMS1 ALYREF ANK2 ANKLE2 ANKRD17 ANKS1A AP3B1 AP3D1 ARFGAP1 ARHGAP21 ARHGEF2 ARID1A ARID1B ARID2 ARID3A ARID3B ARPC1B ASCC3 ASNS ASXL2 ASXL3 ATG2B ATN1 ATP2A2 ATP6V1A ATRX ATXN1L ATXN2L BAG2 BAG3 BAZ1B BAZ2A BCL11A BCL9 BCLAF1 BCORL1 BEND3 BICRA BLM BOD1L1 BOLA2 BPTF BRAP BRCA2 BRD4 BRIP1 BTAF1 BUB1B C1orf198 C1orf52 CACTIN CAD CAMSAP1 CAMSAP2 CAND1 CAPZB CAST CCAR2 CCDC174 CCDC25 CCDC43 CCNK CCNT1 CCT3 CCT4 CCT6A CCT8 CD2AP CDC23 CDC40 CDC5L CDV3 CENPF CEP170 CFDP1 CHAMP1 CHD4 CHD6 CHD7 CHD8 CHERP CHMP2B CIAPIN1 CIC CKAP5 CLINT1 CLTC CMTR1 CNBP CNN2 CNN3 COG7 COMMD8 COPA COPB1 COPB2 COPG2 CPSF3 CPSF6 CREBBP CRK CRKL CRYBG3 CSE1L CSRP2 CSTF2T CSTPP1 CTBP2 CTPS1 CUX1 CWF19L1 DBNL DCP1B DDX1 DDX17 DDX20 DDX21 DDX42 DENND4C DGCR8 DHX15 DHX29 DHX36 DHX38 DHX9 DIAPH1 DICER1 DIDO1 DIP2B DLD DLGAP5 DNAJB1 DNM1L DOT1L DPYSL2 DPYSL3 DPYSL4 DST DVL2 DVL3 DYNC1H1 E2F6 EDC4 EEF1G EEF2 EFHD2 EHBP1 EIF2A EIF3D EIF3F EIF3G EIF3M EIF4A1 EIF4B EIF4ENIF1 EIF4G3 EIF5 EIF5A EIF5B ELF2 ELOA ELP4 ENO1 EP400 EPB41L3 EPHA2 EPPK1 EPRS1 EPS15L1 ERC1 ERCC4 ETF1 EXOC4 EYA4 FAM114A2 FANCI FARSB FASN FEN1 FIGN FLI1 FLNA FOXC1 FOXK2 FOXP4 FUBP1 FXR1 G6PD GAB1 GABPA GAPVD1 GART GATAD2A GATAD2B GCLM GEMIN5 GLOD4 GMEB2 GMPS GNB1L GOLGB1 GPATCH1 GPKOW GPRIN1 GREB1L GSE1 GTF2A1 GTF2E1 GTF2E2 GTF2F2 GTF2I GTF3C4 GTF3C5 HAUS6 HBS1L HCFC1 HDAC5 HDDC2 HDGFL2 HDLBP HECTD1 HELLS HELZ HIVEP1 HLCS HNRNPL HOMEZ HOXC9 HP1BP3 HSP90AB1 HSPD1 HSPH1 HUWE1 IARS2 IFIT5 IGBP1 IGF2BP1 INTS4 INTS9 IPO7 IRAK1 IRF2BP1 IRF2BP2 IRS4 ITPA JMJD1C JUP KDM2A KDM3A KEAP1 KHSRP KIAA1671 KIF11 KIF15 KIF23 KIF4A KMT2A KMT2B KMT2C KMT2D KNL1 KPNA2 KPNB1 KPRP LARP1 LARP4 LARS1 LASP1 LBR LCORL LDHB LENG8 LIG3 LIMA1 LIMCH1 LPP LRBA LRRC40 LRRC59 LRWD1 LSM14A LUZP1 LYPLA2 MAML1 MAP4 MAPT MASTL MCCC1 MCCC2 MCM4 MCM5 MCM6 MCM7 MCMBP MDC1 MED1 MGA MICAL3 MICALL1 MKI67 MON2 MRE11 MRTFB MSANTD2 MSH2 MSH3 MTA1 MTHFD1 MTHFD1L MYBL2 MYH10 MYH9 MYO6 N4BP1 NAP1L1 NASP NCAPG NCAPH NCOA1 NCOA2 NCOA3 NCOA6 NCOR1 NCOR2 NDUFA10 NEK9 NFAT5 NFATC2IP NFIA NFRKB NIPBL NKX2-5 NOLC1 NONO NOSIP NPEPPS NPLOC4 NPM1 NR2C1 NR2C2 NSFL1C NSUN2 NUCKS1 NUCLEOLIN NUDT16L1 NUDT5 NUFIP2 NUP153 NVL OGA OGT ORC3 PA2G4 PAICS PAK2 PAPOLA PARP1 PASK PAX6 PAXIP1 PC PCBP1 PCBP2 PCCA PCM1 PCMT1 PCNP PCNT PDAP1 PDCD4 PDCD5 PDS5A PEA15 PES1 PEX14 PFAS PFKP PGM3 PGRMC2 PHACTR4 PHAX PHF21A PHF3 PIAS1 PITX1 PLD3 PLIN3 PLS1 PMS1 PNN POLD1 POLH PPIL4 PPME1 PPP1R10 PPP1R12B PPP2R2A PPP2R5D PRCC PRDM16 PRDX1 PRDX3 PRKDC PRMT2IP PRMT7 PRPF3 PRPF6 PRPF8 PRR12 PRRC2A PRRC2B PRRC2C PRUNE1 PSMC1 PSMC2 PSMC4 PSMC5 PSMD1 PSMD11 PSMD12 PSMD3 PSMD4 PSMD6 PSPC1 PTPN11 PUF60 PXN QRICH1 QSER1 RACK1 RAD21 RAD54L2 RADX RAI1 RAI14 RANBP2 RANBP3 RANGAP1 RARS1 RAVER1 RBBP7 RBM17 RBM26 RBM33 RCC2 RDX REPS1 RERE RFX1 RNF113A RO60 RPA1 RPAP3 RPL10 RPL10A RPL13 RPL14 RPL18 RPL18A RPL23 RPL38 RPL4 RPL6 RPL8 RPL9 RPN1 RPRD2 RPS11 RPS12 RPS20 RPS23 RPS27 RPS28 RPS3 RPS3A RPS9 RREB1 RRP12 RTCB RTF1 RUVBL1 SAMHD1 SAP130 SAP30BP SART3 SBNO1 SCML2 SCRIB SDCBP SDHB SEC23IP SEC24C SENP6 SEPTIN9 SF1 SF3A1 SF3B1 SFPQ SHTN1 SIN3A SIN3B SIRT1 SIX4 SKA3 SLC25A6 SLC4A1AP SLFN11 SLK SMARCA4 SMARCC1 SMARCC2 SMARCE1 SMC4 SMCHD1 SNAP29 SND1 SNRNP200 SNRPA1 SNRPE SNW1 SNX1 SON SOX9 SPAG5 SPAG9 SPART SPC24 SPDL1 SPEN SRCAP SRP68 SRPRA SSB STAT1 STAT3 STAU1 STK38 STMN1 STRAP SUGT1 SUPT5H SYAP1 TAB2 TAF6 TAF7 TAGLN2 TANGO6 TARS1 TBC1D15 TBC1D8 TCERG1 TCF20 TCF3 TCOF1 TCP1 TDP2 TECR TES TET1 TFAP4 TFCP2 TFIP11 THOC2 THRAP3 TIPRL TJP2 TLE1 TLE3 TLN1 TMPO TNRC6A TNRC6B TOP2A TOX4 TP63 TPR TRIM24 TRIM25 TRIM28 TRIM33 TRIO TRIP13 TRIR TRPS1 TSHZ3 TTC28 TTF2 TUFM TXLNG TXN TXNDC12 TXNDC9 U2SURP UBA2 UBAP2L UBE2L3 UBE2O UBFD1 UBXN7 UNC45A UQCRC2 USP10 USP14 USP15 USP28 USP48 USP5 USP7 USP9X UTRN VAPB VARS1 VCPIP1 VDAC2 VEZF1 WAPL WARS1 WBP11 WBP4 WDR36 WDR62 WDR70 WIPI2 WIZ WRAP73 WRNIP1 WWOX XIAP XRCC1 XRCC5 XRCC6 XRN1 XRN2 YAP1 YARS1 YEATS2 YKT6 YTHDC2 ZBED4 ZBTB14 ZBTB33 ZBTB40 ZBTB7A ZBTB9 ZC3H11A ZC3H15 ZC3H4 ZC3HAV1 ZFYVE16 ZHX2 ZHX3 ZKSCAN4 ZMYM4 ZMYM6 ZNF143 ZNF148 ZNF24 ZNF281 ZNF318 ZNF362 ZNF384 ZNF451 ZNF503 ZNF516 ZNF521 ZNF536 ZNF598 ZNF608 ZNF609 ZNF629 ZNF687 ZNF703 ZNF746 ZNF8 ZSCAN21 ZYX
Column: pnas.2503866122.sd01.xlsx-Dataset_S1B-Gene_names; pnas.2503866122.sd01.xlsx-Dataset_S1C-Gene_names; pnas.2503866122.sd01.xlsx-Dataset_S1D-Gene_names

Paper: PMC12304987
